Paper: PMC9549337
Gene lists read by software from the paper's tables and supplementary files (Rummagene). Names were converted to human gene symbols, whatever the organism studied; row order is not kept.

Column: fvets-09-972245.nxml--Unnamed_1
Caption: 1. Fifty-seven target genes screened by PPI were substituted into the Drug bank database (**Table 1**)  Targets associated with mixed infection obtainedGTPase HRas-likeIL8L2MYCIL8L1IL12BFLT4VEGFABDKRB1IFNGEDN1ADH1LTYMSCD86FOSHGFBLB1BF2MGST1GSTO1MGST2IL4I1ITPACD8AMMP2IRF1MYLKCHRM4HRH3SDR42E1LIPARP11SH3PXD2AMOGAT1ALDH3B1NOS1NOS2BCKDHBGCH1TLR4COLIA2NGFNTF3NTRK2FANCENHP2AP000295.9IL10RA-HIST1H2BFADCY7ADCY3VAMP2PIK3R3SOCS1NFKB2TNFSF11
Genes (47): SH3PXD2A NTRK2 FOS NTF3 FANCE GCH1 BDKRB1 HRH3 IL12B BCKDHB PRPF31 MGST2 EDN1 NFKB2 NOS2 MMP2 PIK3R3 IFNG NOS1 TNFSF11 FLT4 SOCS1 TYMS TLR4 VEGFA MOGAT1 NHP2 CD86 CHRM4 SDR42E1 LIPA IL10RA ADCY7 HGF GSTO1 CD8A NGF MYC MGST1 MYLK ADCY3 ALDH3B1 VAMP2 FOXG1 IL4I1 ITPA IRF1
